Source: Rummagene, which extracts columns of genes from supplementary tables. Genes are given as human symbols even where the study used another organism, and not in the table's order.

Genes (16): SRD5A1, PER2, NPAS2, DCLK3, MPZ, PLEKHB1, RSPO3, DRP2, CHRND, SOX10, RSAD2, IDO1, ACHE, PRX, FOXO6, P2RY2
Column: 12864_2017_3897_MOESM3_ESM.xls-Planilha1-Unnamed_1
Caption: the LowREA group. For BFT, 18 DE genes (FDR 10%) were identified, from which 1**3**  Differentially expressed genes obtained between high and low genomic breeding value groups for backfat thickness in Nellore steers with FDR 10%. The table contains the Ensembl gene identification, gene symbol, mean normalized counts, Log2 fold Change from low to high group, p value and p value adjusted for a false discovery rate of 10%. (XLS 31 kb)

Genes (95): SH3BP1, CPEB3, ZFAND6, GFOD2, BAG2, ZFYVE9, CSRP3, EYA2, CCDC47, MRPL33, KIF1B, RERE, AMFR, ARRB2, TTC9, PPM1B, SETD7, AGAP1, PCMTD1, CEMIP2, VPS13C, MARCHF6, GPD2, TRPV2, ABLIM2, FNIP1, BMAL1, UBE4A, GOLGA4, HPDL, ALCAM, ADAM15, PAIP2B, TMEM44, PDE4A, TBC1D24, COMT, CERT1, HOPX, NEK9, STRIP2, ZBTB44, MICALL2, RB1CC1, PROSER2, PCBP2, NFATC1, RARRES2, NEDD4L, CHMP4A, USP38, IGF2R, HAPSTR1, EIF4G2, PIK3R4, MSH2, NFATC3, PTPRR, PPIA, PYGO1, STMN1, CYBA, PTPN21, RAB12, PSME4, TIE1, MAX, DIP2C, MSTO1, FES, DHX32, LONRF3, PPP1R2, YPEL2, DDAH2, LNX2, ZBTB7B, NHERF2, OTUD4, HECTD1, CPEB2, USP34, TRAPPC8, SLAIN2, CCNYL1, NEDD4, FBXO32, ACSM3, UBR3, HACL1, TSPAN4, LRRC39, DHTKD1, MRPS31, VLDLR
Column: 12864_2017_3897_MOESM2_ESM.xls-Planilha1-Unnamed_1
Caption: Differential gene expression analysis between High and Low groups was conducted with DESeq**2**  Differentially expressed genes obtained between high and low genomic breeding value groups for ribeye area in Nellore steers with FDR 10%. The table contains the Ensembl gene identification, gene symbol, mean normalized counts, Log2 fold Change from low to high group, p value and p value adjusted for a false discovery rate of 10%. (XLS 45 kb)

Paper: PMC5496360
